Paper: PMC5114472
Source: Rummagene, which extracts columns of genes from supplementary tables. Genes are given as human symbols even where the study used another organism, and not in the table's order.

Column: WJH-8-1354.nxml--Members
Genes (5): TLR3, TLR5, TLR10, TLR9, TLR4
